Gene lists read by software from the paper's tables and supplementary files (Rummagene). Names were converted to human gene symbols, whatever the organism studied; row order is not kept.

Genes (32): CCR7 CCR8 CD2 CD3E CD68 CD79A CD8B CTLA4 GZMB HLA-DPA1 HLA-DQB1 HLA-DRA IL10 IL13 IL17A IL21 IRF5 KIR2DL3 KIR2DL4 KIR2DS4 KIR3DL1 KIR3DL2 KIR3DL3 LAG3 MS4A4A STAT1 STAT4 STAT5A STAT5B STAT6 STIM1 VSIG4
Column: 41598_2024_Article_65036.nxml-Table_3-Description

Paper: PMC11192884
